Paper: PMC11788784
Source: Rummagene, which extracts columns of genes from supplementary tables. Genes are given as human symbols even where the study used another organism, and not in the table's order.

Column: mmc1.pdf-0-Analyte; mmc1.pdf-1-Analyte
Genes (8): EGF, IL27, IL10, TNF, IL18, IL6, BDNF, IL4
